Gene lists read by software from the paper's tables and supplementary files (Rummagene). Names were converted to human gene symbols, whatever the organism studied; row order is not kept.

Genes (12): ACTG1, DCX, KIF2A, KIF5C, NDE1, PAFAH1B1, TUBA8, TUBB, TUBB2B, TUBB3, TUBG1, VLDLR
Column: nihms934304.nxml--Unnamed_0
Caption: number of mutations and patterns of LIS associated with each gene are shown in **Table 2**  Classification of lissencephaly based on biological networks and brain imagingGenesTUBA1A++LIS1-YWHAE*DYNC1H1ACTBCDK5**RELNARXCRADD

Genes (7): ACTB, ARX, CDK5, CRADD, DYNC1H1, RELN, TUBA1A
Column: nihms934304.nxml--Unnamed_1

Genes (17): ACTB, ACTG1, ARX, CDK5, CRADD, DCX, DYNC1H1, KIF2A, KIF5C, NDE1, RELN, TUBA1A, TUBA8, TUBB2B, TUBB3, TUBG1, VLDLR
Column: NIHMS934304-supplement-Supplementary__text_and_Supplementary_table_1.docx-0-Gene
Caption: genetic basis.2 To date 20 genes have been associated with LIS (Figure 1, and **Supplementary Table 1**)

Paper: PMC6195491
